Gene lists read by software from the paper's tables and supplementary files (Rummagene). Names were converted to human gene symbols, whatever the organism studied; row order is not kept.

Genes (14): ARSD, DENND1A, ERBB3, ERBB4, FANCC, FSHB, GATA4, IRF1, KRR1, PLGRKT, THADA, TOX3, YAP1, ZBTB16
Column: pgen.1007813.s005.xlsx-Supp_Table_4-Locus
Caption: was able to reduce the plausible interval for the causal variant(s) at many loci (**S4 Table**)  Fine-mapping of PCOS risk loci identified in the meta-analysis to narrow candidate causal variants.(XLSX)  Click here for additional data file

Genes (10): AOPEP, DENND1A, FSHR, HMGA2, INSR, LHCGR, RAB5B, THADA, TOX3, YAP1
Column: pgen.1007813.s006.xlsx-Supp_Table_5-Unnamed_8
Caption: associated with PCOS after Bonferroni correction for multiple testing in our European ancestry subjects (**S5 Table**)  Look-up of previously published PCOS risk variants in Han Chinese cohorts with PCOS GWAS meta-analysis and PCOS related traits (HA, OD, PCOM, T, FSH, LH and ovarian volume).(XLSX)  Click here for additional data file

Paper: PMC6300389
